Paper: PMC13712927
Gene lists read by software from the paper's tables and supplementary files (Rummagene). Names were converted to human gene symbols, whatever the organism studied; row order is not kept.

Column: jvi.01251-26-s0001.docx-0-Supplementary_Table_1_DEGs_that_are_associated_with_ADP-ribosylation-related_pathways
Genes (5): APOBEC1, CCL4, COL1A1, IFNL1, TXNIP
